Source: Rummagene, which extracts columns of genes from supplementary tables. Genes are given as human symbols even where the study used another organism, and not in the table's order.

Genes (9): CYP3A4, SPP1, KRT7, HNF4A, LGR5, CFTR, ALB, JAG1, GAPDH
Column: mmc1.docx-1-Unnamed_0
Caption: Multimedia component 1

Paper: PMC9876776
